Paper: PMC5430950 (part 1 of 3)
Gene lists read by software from the paper's tables and supplementary files (Rummagene). Names were converted to human gene symbols, whatever the organism studied; row order is not kept.

Column: 41598_2017_1468_MOESM3_ESM.xls-CD4_vs_CD8_DE_Genes-Supplementary_Table_S2_Differentially_Expressed_Genes
Caption: Supplementary Table 2
Genes (35): CNFN TGFBR3 MFHAS1 MAP3K4 SMR3A PDE4A XCL1 AUTS2 LITAF EOMES IFNA5 ADAM19 CD5 HLF NTRK2 RORA MUC16 CST7 NR1D1 MTSS1 WHRN IL2RB PIK3AP1 YBX3 GABARAPL1 DSP IL22 CCL5 F2R OR4F5 MAF APMAP IFNG DPYSL2 KLRC3

Column: 41598_2017_1468_MOESM3_ESM.xls-DC_vs_CD8_DE_Genes-Supplementary_Table_S2_Differentially_Expressed_Genes
Caption: Supplementary Table 2
Genes (2342): ALPK2 RFLNB RNF166 HSD11B1 LHFPL2 CXCL16 GSPT1 IRF2BP2 LGALS8 IDO1 NOLC1 RPS4X TUBA4A HECA KIF1B DPYSL2 GPX1 EIF4E3 TUBB6 LAMP3 KCNN4 IPCEF1 NASP RPL41 SEC13 MAFB HK2 UQCRB MT2A SNTB2 TSPAN14 MOB1B ANPEP DNAJC9 ITGAV PAK1 THBS2 WDR82 CSF2RB PDCD4 SP4 TSPYL2 HIPK1 SRPK1 MBP ST6GALNAC6 RFFL PFKFB3 OFD1 MGLL SAMD4B DDX21 SGPL1 CYB5R3 C3 MMP19 CMIP ASH1L DICER1 HNRNPA2B1 RAPGEF2 DYNLL1 COPS3 ATP6V1C1 ISG20L2 PELI1 NEDD4L USP3 SNX9 CCL17 IL18R1 SLC7A5 IGFBP4 GNPTAB STIM1 MAN1A1 CD320 PANX1 TOMM34 CD93 MB21D2 RPL39 NOTCH2 CDK17 KRT1 NFIC METTL9 WBP11 PTGS2 IL21R MARK3 CHD6 PHLDA1 CAMTA2 L3MBTL3 PCNX2 CD59 MAX INPPL1 NOP56 NECAP2 RPL13 CBLB MED12 RPL28 NFKBID ZC3H12D MTMR4 ST8SIA4 CXCL8 LAT2 ATP6V1B2 KBTBD2 MYO1B SS18 EHD1 MTRR LRP12 FILIP1L DNAJB5 AMD1 LAPTM4A CDH23 ARHGAP9 BRD9 HTATSF1 LRRC59 CCDC91 RTN4 TNFAIP1 KDELR2 SERPINH1 PURA ZNF331 PPP1R3B ADAM19 GPR35 RAB11FIP1 PSMA6 UBA6 CIRSR TGFBI ITSN2 YAF2 YJU2B MIB1 PTPN22 SZRD1 PLEKHG2 SRSF6 MOB3B NFAM1 MYH9 CTTNBP2 TRAF1 NUB1 RASGRP4 YES1 IL18BP SYNE2 TPRA1 PSD4 HIVEP3 RUFY1 PLEKHA5 DGKH KDM6B ATF7IP CMTM1 RPL7A FGFR1OP2 ACVR1B PTAR1 RPS26 NFATC3 ARID3B LTBP4 SEMA7A HMOX1 HSPB1 SEC61G FGD5 VDR RAPGEF1 DNAJA4 CEBPZ SMC4 RTL6 LDLR SLC29A1 MAFF H4C13 CLIP1 RHOG PIK3R5 KAT2B H2BC21 RGS1 AXL CREM COPA GPR183 YWHAE RELT SLC15A4 IFITM3 CLOCK ITGAX ZBTB2 GGNBP2 CEP120 CDKN1A ZNF516 DSE EDEM1 ZNF600 HSPA5 OSER1 TGFBR3 AFTPH GNAI3 PRKAA1 TTN ERCC5 MSL2 S100A11 AOC1 APP KLF10 TENT2 TESPA1 TNS3 SLC44A1 MAEA RNF19B IRAK2 ALDOA LGALS3 NAV1 NINJ1 MARCKSL1 BDP1 DACT3 OR10P1 TNNT2 ZC3HAV1 OR4F5 UBQLN4 ZFAND2A ITGAM PLXNC1 TNRC6B ALG2 CCND1 SLC6A12 MAST2 TMCC3 P4HB HELB MYO1E FYCO1 METRNL RGS9 RALGDS ENPP4 SSB VCAN PLSCR1 RFX7 RPL35A MACF1 EPB41L3 LONRF2 ZBTB11 SULF2 COX17 PRPF19 HLA-DRA MXD4 TUBA1A SMARCA2 IL13 ZNF296 GAB2 MICALL1 FASN CLCN3 CDC25B ABTB2 WDFY3 RPS15A CCDC47 CEP85L CD300E KLF4 HAUS3 SESN2 HSPA6 NABP1 LIPN SMARCD1 KIAA0040 B2M ZBTB34 CTC1 SLC43A3 DBI SMURF2 TFE3 C9orf78 LIMA1 TLE5 RASD1 SLC16A3 CBX4 TRAF3 NEU3 GPAT4 VMP1 TAF3 ACOT7 RUBCN RPL21 PHC2 CXorf38 PIK3R1 IER5 APBB1IP P4HA1 FNDC3A PIK3CG KDM7A ATG9A PRKCH FOXO3 COP1 DCAF6 SLC9A1 BCL3 ADNP2 GMEB1 INSIG2 C3AR1 TNFRSF1B GPRC5C LCORL MRPL1 FNIP2 LGALS9 FKBP4 KCTD12 AGO4 OGT SLC1A4 SF3B3 PARP1 RAB27A TNIP2 PLBD1 CLK2 CD48 KLRC3 PLCB3 PXN SLC31A2 GM2A ADIPOR2 ATF6 CNTRL NUAK1 WDR91 JMJD6 TMEM181 TRIR CD69 YPEL3 IWS1 BUB3 SH3BGRL RNPS1 FKBP1A ANKRD36 CDC37 RAB21 KDM1A SIT1 ACOT9 HAVCR2 SOX4 CRIM1 GLG1 MNT SLC39A6 DOCK8 CDKN2D MAP4K4 IER5L RPL7 FTL IRF5 HSP90B1 HNRNPA0 CALU KBTBD8 TMEM39A CLCF1 CARD16 PNPLA6 VPS37B SOAT1 PCM1 LBH SERPING1 TBC1D4 NCOR2 FAM78A RPS2 ISCA1 TCHH CNDP2 EIF3A ZFAND3 TMC8 BRD1 ADD3 CHST2 IL2RB RASSF2 HTT PKD2 ITGB1 CTDSPL2 CLEC10A HIC2 DCAF16 GLA RNF24 RIN3 RASGEF1B LPIN1 RPL37A NOP9 LAMC1 BNIP3L GABARAPL1 WDR48 MLLT6 RAP1B ABL2 GRB2 MAP3K3 BASP1 ADAM9 ITK CNBP BIN2 SSH1 CLCN5 RASAL3 RPL3 ITSN1 PTDSS1 RBM14 EGLN3 SQOR IGSF8 TMCC2 RNF13 S100A10 CALM2 OLFML2B CCR10 CKAP5 DGKD RUFY3 STX6 CARD11 BSCL2 CBL OGA MPP1 TUT4 MTF1 KDM2B CABIN1 DENND1C MXRA7 RCAN1 VEGFA ANP32B ENO1 RMP64 ANO6 LRIG1 TNFRSF10B PICALM SLC25A38 DHX34 GNA12 GGA2 SEL1L CLN8 DEXI MAF CD3G VSIG4 CSNK1G1 LSP1 PLAUR NRF1 SURF4 STAT5A CD274 IL1R1 EIF3G CD2AP ETV6 BCAR3 TNFRSF14 KIF2A RNF157 ZNF574 LIMK2 HMG20B HSPA2 ABR PRKCA TBC1D9B DOCK9 SCML4 C12orf57 PALS1 DCAF12 CD46 NFKB2 IRF4 PCNA PLTP ZBTB44 SOS2 PPP1R13B GADD45G ACSL4 USP12 ZNF267 NDUFV2 GDPD5 PTEN UBA1 PLD3 ADA2 CHM SH3BP5 MESD CNOT6L SLC35D1 TMEM63B DHX9 MAST4 DPP9 RNF130 MOB3A MYLIP ENTPD6 AMZ1 GTPBP2 MCOLN2 NECTIN3 FOXO1 NR1H3 UBE2R2 CAMK2N1 CLEC4F ZNF107 PDP1 ALAS1 NAA16 URGCP KDM6A UBE2G2 TAOK3 RSRP1 DUSP10 ZBTB38 FAM117B BRWD3 MYO1G ZNF639 PDIA6 FLI1 SEC11A PIK3CD KLHL11 NDE1 CCL5 CENPC ATP6V1D RADX SMS PPP2R5A TFG PRKDC ANXA6 XCL2 KDM4B FMNL2 MBTPS1 EOMES DYRK3 ANO9 H1-2 PPP4R3A IL4I1 CD63 MADD VDAC1 H2BC1 CD2BP2 FRMD4A LAT APLP2 SPRY1 ATL2 NUP62 KIAA1958 SDCBP HCAR3 MAP3K9 DUSP7 KANSL1 PFN1 ANKRD44 EPB41 SOD2 IFITM1 PRDM8 ANXA5 CDK16 ORMDL3 TPM2 CSNK1G3 PRKAG2 RPS3 SND1 NCAPH PPIF YY1 TFRC NSMCE3 MTERF4 VOPP1 SGO1 AKT3 SMARCC1 GRAMD2B LRATD2 MIER1 NUP58 CLTC FYB1 MPZL3 USP35 GSTP1 NPLOC4 TRIM25 LITAF TNIK NAP1L4 CHD8 FBRSL1 IDS JUN SLC16A10 TP53INP1 STOM DNAJB11 CTSD CCDC141 SIPA1L1 TYROBP GLS TBK1 ITGB7 CSTB LDHB INPP5F CHML PPP1R16B RASA2 EEIG1 STRN PCYOX1 WHRN VRK2 AFDN ITPRID2 RANGAP1 STARD9 ANP32E SLA CLSTN3 MAPKAP1 FARP1 SCD SRSF2 FZD5 FRMD8 MREG PLCL2 PRC1 RNF19A PTGER3 PPIB FBXW2 BCL2A1 NSMF INPP4B WASHC4 HLA-DQB1 AXIN2 TYMP VAMP3 GLRX NUP107 HNRNPF PARP8 RPS19BP1 PA2G4 LACTB CANX VAMP2 ETS1 IFITM2 IL6R HEG1 ZNF263 KLHL8 BLTP1 TOR1AIP1 ACSL1 TNRC18 BRK1 RPL19 MAN2B1 NGDN VPS8 SH3BP2 RAB33B EHBP1L1 HEXIM1 RNF138 DAP EMILIN2 IK SFMBT1 PEX39 MYO1C BAZ1B INPP4A RELB RNF38 CAPZB ZNF91 TFDP1 GNA13 DIAPH1 H1-0 IL23A ELOVL5 SRC RAB13 RHBDF2 HERPUD1 SF3A1 RAC2 IL7R CCT5 STX4 AGO1 HLX KRT14 RPL13A CPD TLR2 HLA-DRB5 ACADVL BLTP3A CSTF1 TCP11L2 SGTA HUWE1 NAMPT RINT1 DNM1 FLT1 RCN1 EREG SESTD1 ELMO2 EIF1AD IL10 TMEM127 MICAL2 GALNT10 SP140L KDSR AMPD3 ARAP2 ELK4 USO1 ARHGEF2 PPRC1 PRCP SLC7A11 KANSL3 SGK1 UFM1 ARNT KCNN1 TMEM38B ATOSB RALGAPA1 MIA3 LRBA GADD45B PRKCB THRB FCHSD2 LDHA NCCRP1 DOCK4 MBNL1 EGR3 SPSB1 PITPNC1 MED26 BACH2 EEIG2 ZNF518B UBXN6 STAM PREPL SIRT1 KIR3DL2 GPR107 ENTPD7 GCH1 ASXL1 HYOU1 RGCC UBAP2 NR1D2 ACTR3 NFRKB HPS5 TYK2 TMEM176A NPEPPS A2M CCNH ZFHX3 POGLUT1 ERGIC1 FMN1 PGS1 RPL24 SREBF2 EVI2B TAGAP BMP2K MAD1L1 PSIP1 SYNJ2 SP1 SEC61B APEX1 GPRIN3 EIF2S3 ARRB2 ATXN7 AMMECR1L CD1C NR4A3 CUX1 NOP2 JMY CEP152 ASB6 ACBD5 ZPR1 TOX DHX36 C11orf24 EVI5 CIITA MAFG CRK HBEGF MAZ PPBP DCLRE1B CDC50A GNA15 CHST1 POLE3 LCE2A DLG5 MXI1 CLEC2B PGRMC2 GDE1 MCM7 PJA1 CTCF PHF20 FYN PLXNA1 DUSP1 EEF1D AVPI1 HNRNPA1 SBDS DGKA XYLT1 AHI1 HACD3 ATN1 PIP4K2C ITGAL CCDC88C DLG1 FXYD6 NHERF1 EGR2 STIM2 TUT7 CYTH3 ARF4 KLF16 SLC38A1 ZNG1A ZSWIM4 MEF2D ALPK3 SERBP1 RPS29 FGL2 EXOSC10 TMEM107 LRRC37B ITGA5 NDUFS5 SET CAPRIN2 TRIP10 HOOK3 ATOSA KIF16B USP31 NFKBIA CTNNB1 NCOA2 HGSNAT TANC2 HBS1L INHBA HDAC5 EMP1 FAM117A USP53 FGD4 FLNA DIPK2A GOLGA5 EPB41L2 SLC6A6 SNX13 F11R TBC1D5 CTSS VPS13D WBP2 SYTL2 AARS1 WARS1 SYTL3 ELK3 BACH1 MAP3K11 MAP3K20 TLK1 ATP2B1 ZBTB35 SNRNP200 NDST2 GRINA NFIL3 MSANTD3 TBC1D2B EIF4A2 UBR4 PRKACB MAMLD1 ARHGAP18 UHRF2 PTPN2 IL15RA PSME4 HSPB9 MGAT4A RAB12 ADAM8 RBM27 SPAG9 YPEL5 PITPNA KAT6B TNFRSF9 ZHX3 ZNF286A TNFRSF1A GPNMB RHOB GYPC EVL PPM1G LMNB2 MTMR9 ZNF721 SPN NSD2 CREBZF ATP1B1 PLP2 SUPV3L1 ARID3A CYTH4 ITPR3 SUN2 ANKRD13C IL1A TBCD ACSL5 MYB DHTKD1 MED13L PPP4C TCF7L2 PCNT ZC3H18 IFIH1 EPS8 ZRSR2 SPINT2 AP3S2 TM2D2 RBM38 TSPYL4 IL6 GCC2 E2F7 ARF6 PDGFB VENTX TSPAN3 CDKN1B SRGN FBXO21 ZFC3H1 RAB31 XPO6 TRIP6 MARCO IDI1 PLEKHB2 DSP YIPF5 ATP6V0D1 RCAN3 CASP1 CSTA CCND3 ZFYVE16 GBP1 S1PR1 DNAJA2 CCNG1 COMMD7 PTPRE SCYL2 TRAK2 MMP12 TMEM245 APOL2 POMP FUT1 SYNCRIP ATP11B AKAP12 CLEC2D EOGT PI4K2A DDX18 RAB32 PLEKHA2 CCDC59 APMAP TRIO NRROS LGALS2 RPL34 PMP22 ATP2C1 PIK3CB SLC25A37 TMEM43 COX15 MMD INSR GOLGA4 TFIP11 DAGLB GTF2A1 FAAH2 ARID1A ABHD17B SERPINB1 NIPAL3 SLC9A8 DCP1A CCSER2 TMX4 BID CAMSAP2 SSBP1 RHCG CTSH JADE1 ADAM17 CLCN6 CCL3 KLHL24 NMB ACAP1 FOXN3 OGFRL1 NFKB1 ZNF581 NOP58 PDIA4 SFMBT2 DYNC1H1 CDK2 CCDC88A VCP EFNB1 RIT1 TMEM41B WEE1 DENND1B SMIM24 FNBP1L USP32 DYRK2 TAF1D NSA2 IRF1 PIM3 PHF3 ZNF710 HABP4 UNC119 DST BBS9 TMEM109 RICTOR HELZ PLAGL2 RBM26 GPR108 SH2B3 SLC11A2 KDM3A AGFG2 TNFRSF4 RNF141 TMEM255B AKT1S1 SGMS1 TICAM1 SLC41A1 ARHGAP10 ANP32A NR4A2 CD28 ATP6V0E1 ZZZ3 LDB1 GEM MPZL1 CCDC86 RNF125 SLC39A10 LRRFIP2 PRKCD BCL9 SRSF3 SWAP70 GTPBP1 PAG1 CD7 RIPOR1 DUSP4 VAPA FKBP5 FAM91A1 SARAF FXYD3 KARS1 ZC3H13 TENT4B LATS2 ARHGAP30 AAK1 MCTP1 CYFIP1 SAV1 TCOF1 PKM DCTN4 MAN2A2 WDR1 MATR3 PYGO2 ARHGAP35 RDX TENT5C RPS6 HSPA9 RPS12 ZBED4 MTURN GIMAP4 PPFIBP1 FAM167B LATS1 PTGER4 TMPRSS3 INPP5D GSN FERMT3 GLUD1 ICAM1 GATAD2B BMAL2 PALM2AKAP2 ITM2C HERC1 ST3GAL1 SPECC1 PSMD14 PEDS1 PRNP RO60 AP2B1 DUSP22 PAX8 GAB1 ING1 DENND3 EPC2 ZEB2 STX11 ZCCHC2 ZNF555 REEP3 CYTH1 TSC22D3 SLC9A7 RAB1A ARHGAP15 CLSTN1 FGFR1 DOT1L SLC30A1 CBX3 HYCC1 G3BP2 NUAK2 ANKRD33B PAFAH1B2 TNRC6C MFHAS1 GLUL RASGRP3 PPP6R1 FNIP1 PLXND1 NUBP1 SRSF11 SRSF4 RNF168 PPP1CC CAMLG MLLT3 SYPL1 NPM1 ATP1B3 CFAP20 PPP1R2C DUSP16 AP1S2 UBE4A PNRC1 SMG7 KCNA3 PHTF2 CLMN H1-3 CLDND1 HMGB2 ERP44 PPFIA1 GOLGA8A ANXA2 RORA ZNF184 SQSTM1 SAMD9L ZFP90 CD83 VHL GABARAPL2 ISG20 SVIL TMEM106A CFLAR MAP2K1 LUC7L3 PPP3CA ADA RAP2A CREB5 HS3ST3B1 CUL1 PDIA3 MBNL2 SHISAL2A ARAP1 PCGF3 PEBP1 ARF3 MGA RUNX1 MR1 EEF2K TMPO TTC9 RPA1 AFF1 TLR1 MSL1 TRAFD1 NCF1 TTC13 SLC1A5 NGLY1 CPM ACVR2B STK17A COPB2 IL33R RASD2 NFE2L2 OR6C74 RPL14 SLFN5 CCNB1IP1 TNS1 SRGAP1 SLC7A6 MMP9 GRK3 HERPUD2 ZNF80 CDK2AP1 HIP1R PDCL3 RPL23A SLC30A4 RPL30 ATP6V1F PPIG CYP2S1 ZBTB17 HSD17B4 RPL26 TMED10 MICAL1 PACS1 ADNP SDC2 ALMS1 EHD4 CASS4 SYF2 PER1 DDHD1 CORO1C TOR1AIP2 DDX24 PTPN6 CBX1 RECQL TTYH3 PSD3 GZMK CLIP2 GPR132 NIBAN2 BTG2 PIK3C2B KRTAP9-8 SQLE MRFAP1L1 DDX55 CORO1A SLFN11 DPM2 NUCLEOLIN MTHFR ARRDC3 PBX4 HCFC1 RNASE1 RPL10A CDK2AP2 ZNF532 NOP14 TGIF1 STAC2 CCDC97 RPS7 FBXO34 PRRC2B SRSF7 NBN STAT6 RNF187 ANKRD12 KLF12 THUMPD1 PSAP CXCL2 C22orf39 TNFSF9 EML4 BTN3A1 TBC1D22A TM9SF4 CD68 LOC728392 TASOR2 EIF4B PLEKHM2 GPR65 MYD88 SLC9B2 ZNF33B ASF1A LMBR1 COX5B CD5 UBTD2 LAD1 SNAI1 ATM CSNK1A1 MTSS1 OPN3 PTK2B PPP2R5C AGAP3 KCNQ3 LPCAT1 MTHFD2 HMOX2 MARCKS DDX6 ZNF652 ARHGDIB KLF9 QKI RIPK2 ADGRE2 ZC3H12C NKTR APOBEC3C COX6B1 USP20 BEND3 SMTN CD101 NCR3LG1 RPL5 TOPBP1 MFSD2A ZNF394 MEF2A JAK2 TGFB1 SMC3 OPTN SPIDR SLF1 TPD52 RSBN1 CDC42SE2 TBC1D20 MGRN1 VPS37C ZNF14 RNF145 HSD17B12 PXDC1 RAB5B PTPN7 IER2 PAXIP1 SIK3 KLHL15 ZNF366 H1-4 RSL1D1 ANKRD50 PSMC1 DMXL1 PARVG RARA SPHK1 SLC4A7 TOM1 IL2RA ZFP36L2 ZNF398 NCK1 PIP5K1A TXN NOP53 MUC3A ACTN1 NFKBIZ RHOF ICAM3 RPS27 AGPS GLTP GLYR1 QTMAN DYM NCS1 CERS6 ZNF319 JAK3 LMTK2 CCT7 SPPL2A TGFBR2 ENO2 LAMTOR3 PRPS1 ARLN ATP2B4 PDE4D GCNT1 HIP1 SLC5A3 THBS1 SMNDC1 DNAJC3 KAT6A ZMIZ2 GPR137B YTHDF3 PGGHG CALR PRR12 GARRE1 MPHOSPH10 NLRP3 RFTN1 ARPC5L ZSWIM6 VPS39 CAPN2 FURIN SLC38A2 APBB3 STK38L RUNX3 MPHOSPH8 CEP170 CTSB TERF2IP FOXK1 RHOU GOLGA8B NIPA1 GNAQ JARID2 SEC24A ALCAM KLF13 PTP4A1 ISG15 HDAC1 RABGAP1L WWC2 MOV10 PNN UBE2D2 RPL4 AP3B1 MAPKAPK2 IKZF5 ZNFX1 ALOX15 XIAP FTH1 ZBTB21 ZNF185 SIDT2 SLC30A9 TNFRSF25 ZNF638 SLC71A1 KIAA2013 CCNT1 CASK CLDN4 PRKACA FAM107B CTNNA1 CELF2 TNFAIP2 ZDBF2 RESF1 STAT2 CHD7 SPTBN1 PCNX1 KIF21B MYO9B TMEM94 CD1B RBL2 TTC39C DPYD WBP1L SAT2 AHCTF1 NR6A1 ASAP1 CASP2 SLAIN1 HNRNPUL1 STMN1 UPP1 KIF20B RPS25 GPX3 SBF2 ADGRG1 ERP29 ARL4C TNFAIP8 PGAP1 PCSK7 ATP6V0A1 FRMD4B ATP6AP1 UBE2G1 SERINC2 CBX5 SNAPC1 TTC1 MXD1 PLEKHO2 LIMS1 EIF2AK4 SEMA4D SPG11 TFPI RASSF3 ARL5B SNRPB2 CXCR4 AHCYL1 SLC36A4 STK17B CDC42EP3 SKIL SOS1 NAT10 WIPF1 IFI30 EMB MPHOSPH6 TRPS1 COPG1 H2AZ1 TCF20 MAP3K13 CCDC186 HMGN4 ASNSD1 RALBP1 TRIM13 RAC1 PPT1 DUSP3 ARHGAP12 MYO5A SPIN1 ETS2 UTP4 UBE2F LTA4H CDC42BPB NPC1 PTPN1 NEK6 JAML SRSF8 USP47 CLCN7 SH2D1A TNFSF8 ZBTB10 RACGAP1 XAF1 MRPS6 TCF4 RAP1A LRP1 PPP1R12A SKAP1 LNPEP RSL24D1 NPTN ZEB1 PPP1R2 GRN SNX29 VAC14 GZMH ATP13A3 GTF3C4 B4GALT5 IKZF1 KRT10 FDFT1 TPRG1L SH3YL1 PIP4K2A PDZD8 RHOH WNT2B MRTFA RNF32 NPAT ETV3 IL10RB PIEZO1 CLINT1 ABCA1 ATP6V1E1 SASH3 PHF12 RBM12 MARK4 TCF7 MANBA RAB3IP UBE2Z IBTK XPC TLE3 PEA15 RRP1B FAM53B TNFRSF21 SLF2 EZR NRP2 CD109 PEAK1 ODC1 GTF3A SLC16A1 CREG1 CD47 SYNE1 NUP50 JAG1 COX14 GSTO1 TMEM131 SRF CARD8 BMI1 ICE1 TGFB2 REL ATP8A1 CRY1 NR3C1 MVD CCR8 SLCO3A1 CTNND1 GLCE DYNC1I2 CTSZ B3GNT5 ACSL3 ID2 SORL1 BMS1 NR3C2 AGPAT3 COQ8A CXCL5 LRRC8B CASP4 SNX25 SNAP23 NLRC5 CHMP4B PPP1R15B CCT2 RHOQ AGO3 CCL4 NAV2 SESN3 NFKBIE FXYD5 FOXJ3 CKAP4 UBALD2 PLEK SLC44A2 CEBPB SAMSN1 PMEPA1 SIPA1L3 IFI16 SNURF KMT2A CACUL1 CSNK1G2 BLOC1S6 C1GALT1 CCR7 MAP2K3 FABP5 IGF2R HMGCR GK MAL TIGAR CYP51A1 PDK4 FNDC3B PMAIP1 NUP160 TET2 HILPDA MTA2 SNU13 MALT1 SDC4 NDRG2 LRRK1 EPC1 PRDM1 OTUD1 F2R B4GALT1 SLC31A1 SENP7 GPRC5A FAM8A1 AKR1B1 NR1D1 PRDM4 SNX3 NPC2 PLD2 ATP6V1H AUTS2 MAGT1 LBR LYZ MCM6 HLA-DQA1 JADE2 ANKLE2 IL24 RBM34 LY9 ARMH3 TPP1 RCHY1 TLR6 INSIG1 LGMN SRSF1 ARRDC2 RCOR3 B3GNT7 LYN NID1 NEMP1 TIAL1 LYST LHFPL1 RPS27A TUBB2B ATF3 ANKRD27 ATG16L1 CYRIA KANSL2 CST7 SP100 MLLT10 SSR1 RCBTB1 PRDX1 SCMH1 RGS2 OS9 WDR47 KIF3A SPSB3 PURB RP2 LDLRAD4 LRRC8D RDH10 HMCES SYT11 ENTPD1 RNF2 PSME2 GRPEL2 TBC1D10C NUMB PIK3IP1 NDUFS2 GAK FBXO33 SLCO4A1 SEMA4A SPAG5 C6orf89 ACTR2 C5orf15 SEL1L3 SAT1 OAZ2 CDYL TIMMDC1 THBD CDCP1 NAB1 RAD23A SLC41A2 CPEB4 RALA IKZF3 CDR2 EGLN1 SKI PRKX VAV2 SRRT SYNGR2 NOCT ALOX5AP CD151 AFF4 ZNF101 RPSA DAB2 CST3 RNF41 DNAAF9 ENOSF1 STK40 SPATA13 SLTM ARHGEF3 SPTY2D1 UBE2Q2 MED13 IQCN ZBTB7B AP2A2 GLB1 FSCN1 JUND ACTR1B RPL36AL RPL32 TENT5A RPS19 SOD1 ST3GAL2 WDR59 SEC24D MDN1 ARFGAP1 PRAG1 MAN1A2 ATG2A TIPARP NOTCH3 DUSP5 MKLN1 H4C8 SMCHD1 DDIT4 SLAMF7 CHMP1B PGD GNS LYPD3 CASP8 PARP14 FOSL2 ITPKB OPHN1 HIF1A CBFA2T3 TNIP1 GNG5 APOBEC3G IVNS1ABP H2AC15 DENND5A ARHGAP31 ZC3H15 SNRK SUPT5H RBMS1 PHACTR2 TES HEATR5A SERPINB6 RMND5A OR6V1 NSD3 MFSD12 ZXDB MAP4K3 AGRN RAPH1 PRDM2 PRKCI BPTF CASC3 EMP3 XCL1 ATP6V1A FCER1A POLR2A WDR44 BCOR IKZF2 DMXL2 MUC16 RAB7A ATP5IF1 TCIRG1 TLN1 ASPH DOCK10 VAV1 QSER1 RIC1 SLC11A1 MAP3K14 NRIP1 ELK1 UBE2E1 MAP3K8 RNF144B MDM2 ARFGEF2 PTMA RREB1 PTPRJ SPTAN1 ZNF385A IRAG2 CEBPD POU2F2 TULP4 ERC1 NUP210 AKAP11 GPX4 CLIC4 URI1 LAMP2 TRIB1 PLEKHO1 TAMALIN SLC8B1 VPS11 MACO1 GRAMD1A MIDEAS TNFRSF10D NUP153 ARID5B IFNAR1 ARMS2 HSPA8 C5AR2 GXYLT1 MYC WTAP TGFBRAP1 PSMD13 DHRS7 NRARP H2BC12 EIF5B CTBP2 ASXL2 USP4 ARL4A TALDO1 BHLHE40 SERPINB9 ITPRIP G0S2 ZNG1B PTPRC TMEM254 SSH2 PLEKHM3 CHRAC1 EIF2S1 SNN SIN3A CAMK2G UVRAG LARP1 PIP5K1C ATP11A TPPP HDAC9 C9orf72 NBEAL1 ARL6IP1 INTS3 RAB10 IMPDH1 TIMP1 POLR3E ZMIZ1 RIPOR2 USP25 SERTAD2 DGKE BICRAL ZFYVE26 GABARAP RHOC SAMD8 BAG5 VPS35 LRRC8C SLC12A7 SGK3 TUBA1C RPL11 SLC39A8 PDE7A H6PD ARPC5 IFFO2 PLBD2 TRAK1 ARMC8 PBXIP1 BCLAF1 SPI1 C21orf91 GATAD2A STXBP2 SYNRG DRAM1 SPRED2 CMTM6 PTGR1 AKNA D2HGDH KLHL28 TXNRD1 ACTB CD58 PRPF38B EPOP SPART DAPP1 SIRAL2 ZMYM6 ADM TIPE1 FMNL3 FNBP1 CTTNBP2NL EFCAB14 GNG2 PDXK SOCS3 DNAJB6 TRERF1 MFSD6 USP36 P2RX7 CTR9 PRMT2IP PLIN3 NRDC DDX54 WDFY1 RASA1 TAOK1 SBNO2 STT3A RBM25 STIMATE TSPOAP1 PHKB LYRM9 CDKN2AIP CAPG PRKAB2 CCNYL1 MACROH2A1 CDC14A PGM2L1 LSM14A PTPN12 PHC3 RPL6 SELPLG ZNF142 HSPH1 TXLNG VCPIP1 CXXC5 ARHGEF6 TMEM164 EIF6 WASL SC5D MAD2L2 HIVEP1 GRK5 PLIN2 LEPROTL1 RNF4 WNK1 PERP EBI3 SMG9 OR52W1 SACM1L LILRA6 ATF5 RCBTB2 ST6GAL1 ARL8B RPRD2 CA5B NFATC2 RNF44 GBE1 TIGIT KHDC4 PAF1 CD74 RNMT PDE4A PASK MMP10 ENG VAMP1 PDE2A SMCR8 TACC3 PREX1 TIAM1 ZC3H12A CITED2 G6PD ITGA6 EMP2 MEX3C RGL1 BCAT1 SLBP CENPF IL32 CEMIP2 BRI3 LSG1 AHRR DMTN NKRF SEMA4B MAPRE2 RPL17 TRAM2 GLIPR2 CD8A ATXN3 ATP8B4 CERK FER TJP2 PCSK1N MYBL1 CTSW
